Paper: PMC6615864 (part 1 of 3)
Source: Rummagene, which extracts columns of genes from supplementary tables. Genes are given as human symbols even where the study used another organism, and not in the table's order.

Column: elife-46793-supp1.xlsx-Fig_3B_GW_DMSO_genes-Gene
Caption: DMSO were found to be depleted (FDR ≤ 0.05; log2 FC <0, Figure 3A, **Supplementary file 1**)  Supporting data for Figure 3–7.List of shRNAs/genes from venn diagrams and table statistics for KEGG, GO, DGIDb and Protein Domains analyses from Figures 3–7. Each data tab is labelled with its corresponding originating figure
Genes (401): CDV3, CYGB, FAAP20, SAFB2, LY6G6C, SKA2, ATR, YTHDC1, HSD17B10, HLA-DMA, DCUN1D4, ARL14EP, NELFB, SMARCA5, DPY30, RPS27A, PPARG, NOL10, SNRNP40, NDUFV1, PFAS, RBBP7, ZW10, BANP, TFDP1, VPS16, MIMS2, RPL10, ACIN1, MAD2L1BP, WDR5, PGK1, ATP5F1C, TAF10, TBL3, WFDC10A, SDHA, RIF1, ZNF558, CIT, CLASP1, RAB27B, H2BC12, RPS15, MCM5, SMN2, SERBP1, KIF18A, GART, QKI, PGD, MAK16, UQCC6, DDX3X, SRSF1, ASCC3, TNPO3, ABHD17A, TYMS, TEKT5, PRKDC, NUP153, SENP1, OR1J2, RPL6, HIRA, BDP1, DHPS, RERE, ATF7IP, WNK1, KHSRP, CPSF3, ZSCAN32, CCDC24, CHD2, EHMT1, PSMA5, ELP6, DCTN3, PCYT2, RAPGEF1, MPHOSPH10, POLR1B, CDK6, CARM1, UPF2, AHR, DCAF11, NOP9, ACLY, TAF4, INO80, KHDRBS1, HSCB, NCAPG2, PRMT1, BICRAL, NAA15, RGPD4, PSME3, SUZ12, UQCRC1, TUBGCP4, CPSF6, FAU, UTP14A, CCDC137, MRPS7, NOP14, FIZ1, SLTM, ATP5PD, ITGAE, NRBP1, ACTR3, BASP1, RRP36, GNL3L, CBX3, APLP1, S100A16, SRRM2, POLM, BICRA, RBBP8, UBE4B, EXOC3L2, SNU13, N4BP3, POLR2A, FBXW7, RPL31, OR11G2, UQCRQ, ERH, PRP4K, DPP6, HNRNPL, GABPB1, IL38, DCTN1, MAT2A, TEX22, RBM28, CNOT2, SLX9, SETD2, WDR62, SMIM11, PBDC1, RPL14, IGF1R, MBD3, MAP2K1, ELOC, SCAP, RGPD3, EZH2, TUBGCP2, SSBP1, MTCH2, LIMK1, PPP2R5C, DEFB132, ALDH18A1, RANBP1, CHD1, PSMA2, ZNF618, SRSF11, CDADC1, STX11, TTC14, YY1, UTP3, SDCBP, MED25, ARPC2, ZNF367, NUFIP2, TBC1D10B, SIGLEC6, CORO6, SYNCRIP, GAS1, SMN1, MATR3, NEUROD2, PNPT1, CNOT9, RBM10, HUWE1, CEBPB, SNRNP48, PSMD13, TCOF1, COPS4, DTX3, PFDN1, BRD4, GUCY1A2, TADA3, DHX30, RBPMS2, DTL, TOPBP1, MRPL58, PPP2R1A, SRP54, DDX46, SP110, COPB2, BRD1, ERICH6, GRWD1, SNRNP25, DHX15, SART1, TLK2, KCNMA1, TARDBP, TRIM28, PSIP1, KMT2A, DCTN6, NAT14, OPA1, BARD1, CENPC, ETV4, FTHL17, MAPK3, SOWAHA, NUP62, EXOSC10, SLC4A11, DENND4A, RPF2, HEATR3, GIGYF1, MCM6, C8orf44-SGK3, MRPL44, GTPBP4, EIF5A, DHX9, KRR1, TAF3, CLDN20, NUP214, DHFR, RBBP4, FGF14, RBM19, ANAPC5, PLAGL2, RPN1, GCN1, UBL5, RNF103-CHMP3, NCBP1, ARPC4, MIOS, HNRNPA2B1, MT1A, ELAVL1, SUPT16H, WDR48, TEAD1, FERMT2, NLRP6, CTPS1, COPS3, PIM1, NDUFA13, MTRR, CBLL1, ATF4, RPL18A, DMAC1, KDM4C, TDRP, MARCHF9, HDAC3, OR52E4, CXXC1, TMA7, RPL7L1, NAA25, WDR12, SRF, ASCC2, SNRPD3, CMTR1, CTNNBL1, PSMD12, OR51D1, RIOK1, PCID2, ZBED8, RSL1D1, TMEM33, ATP5F1A, SRSF6, CNOT3, CEP19, ZNF497, LRPPRC, SNRNP70, AMD1, CEBPG, NUP133, RBM17, UBE2D3, LILRB3, PRELID2, RBM4, CDC23, ANKRD17, H2BC21, FAM216A, IHO1, SMNDC1, CLEC2L, DOT1L, UBC, OR8B8, CREBZF, CCNA2, RPL28, DNAJC11, EMC2, ACOT4, MCF2, PPP2CA, TAF12, KAT2A, MED14, GNAZ, IWS1, KRTAP19-5, RPF1, CPSF1, OR10AG1, RRP12, ANKRD13B, MTG2, GTF3C4, NOC4L, EIF3F, SUPV3L1, ASH2L, BPTF, RBBP5, NCOA6, SETD1B, CHD4, MRPL4, SKP1, SRRT, CFAP97, PHF8, ANKRD9, WWTR1, TEFM, CDC42, DDX5, ILF3, CPSF2, MCM7, SGO1, OPRD1, DCTN5, SNW1, NSL1, CREBBP, ZNF90, MDM2, NEK1, NUP93, ADSL, EGFL7, SREBF1, FAM53B, PPP1R7, DNMT1, MAPK1, NDUFA9, LARP7, LSM12, SETD5, PCYT1B, CPLX1, BTF3, TICRR, VARS2, SYBU, CENPE, NUP188, SMG7

Column: elife-46793-supp1.xlsx-Fig_3B_GW_PhenDC3_genes-Gene
Genes (766): TNPO1, ROCK2, ZMPSTE24, OR52K2, CUL3, OR8K3, ATP5PD, ATP5PB, NCAPH, NUP58, CASP7, SOCS5, XRCC4, SUPT20H, CACTIN, RNASEH1, LETM1, ZNF497, ZEB2, OR5L2, HSPA14, ZIC5, ACTR6, ELAC2, HERC2, UQCR10, FBXL14, MRPS15, SRRM1, LATS1, NF2, STARD3, NDUFA5, KATNBL1, MRPL37, ICAM3, JAKMIP2, LATS2, EFCAB7, ULK1, WTAP, CASTOR1, OPA1, MRPL30, TBPL1, KAT6A, RTRAF, TIMM23, STIP1, PROKR1, MFAP1, SUGT1, MPV17L, NDUFV1, TOP1, RBM10, DHX30, EMC2, BRCA2, ACVR2B, RUNX1, GRIA1, MTBP, ZNG1B, FOXL2, USP7, ZNF350, SMC1A, MCM2, FSHR, CASP8AP2, EIF4E, PRKDC, ELOB, PRP4K, YARS2, PIK3C2A, ZFP36L1, HNRNPL, NINJ2, H2BC15, MRPL54, DIDO1, HTATSF1, ELOC, EHMT1, WEE1, TUBGCP3, USP9X, RNF141, NUP133, DDX42, OR2C3, SNRPB2, HTR6, H2BC12, ZNF860, MRPL58, SSU72, DHX38, TIMELESS, H4C5, MRPS16, PTK7, SMARCA5, MRPS9, ZNF736, ERMARD, TMA7, PLAAT4, ZNF212, GART, LSM12, CUL1, SNRNP40, SLC25A52, CHMP1B, RBM28, EMC9, USP37, CKM, RPL39, MCM10, RACGAP1, ELMO3, RPSA, CIP2A, CLSTN2, CXXC1, JARID2, RBM19, TRIM28, MYL12B, LCE3A, MCOLN1, YME1L1, EIF3H, RPF1, EFCAB6, TOPBP1, DEK, QDPR, ABCG8, GMPR, AIFM1, SPACA7, CYC1, RFC2, BTF3, MAPK1, AFAP1L1, CREB3L1, HNRNPU, FAM120B, LMTK1, DYRK1A, GOT2, ANKRD27, RMND5A, FBRS, BARD1, FBXO42, PRKD1, ARIH1, SFTPA2, CTSV, UBAP2L, ARNT, CCNE1, PRMT8, MZT2A, RYBP, EXOSC2, IRF2, MDC1, SUPV3L1, RAPGEF3, CEP41, MAP4K4, LRCH4, MRPL3, PNISR, GRSF1, USP5, ZNF133, CDK12, MRPL38, LUC7L3, OSGEP, SON, CPSF2, ZC3H4, NCKAP1, BOP1, JUND, CHAF1B, TADA3, USP42, CDC37, LPGAT1, PDE10A, SLC15A5, EAF2, OXR1, RPA3, SYT15, RPLP1, HSF1, AIM2, SMNDC1, ZNF3, AHSA1, SNPH, GATB, LRRFIP1, NDUFB5, KEAP1, AHR, OR6V1, SPATA2, CCNT1, CSN2, COX4I1, LAMB1, SDHA, DTL, PLCG1, NRSN2, RIN1, MCM5, ADH6, GCN1, SMAD4, USP39, CHD2, NCAPG2, TEX22, USP15, TTF1, CMTR1, SNRNP70, NCAPG, TRAPPC8, CC2D2B, CARS1, ZNF93, SLC25A53, SSB, TMEM33, IMP4, DKC1, GAR1, FASTKD2, NPEPL1, RPL14, HBA2, SLC11A2, ZBBX, CDC6, SLC6A1, BPTF, SAMD1, ARGLU1, TRIM29, MAK16, TEFM, ZRANB2, HSP90AB1, CNBP, ACTR3, ATF4, NEB, AMD1, MAPK7, OR2AE1, PCNA, MED23, EI24, NDUFA9, CHMP2A, KIAA2013, SLU7, SLCO6A1, EIF3D, ASCC2, NUBPL, DACH1, ABCB1, JPH3, RTEL1, CARM1, CORO1C, ZNF865, POP5, PDZD8, WFDC11, ZNF496, RIOX1, CTPS1, SRRT, PDE3B, RPL9, ABCB6, SSBP1, VCP, ATAD3A, DNAJC11, METTL14, ZMYND8, UBA3, SOD2, ARHGAP4, ZNF208, POLG, UQCRQ, CDC42SE1, WDR90, H2AC21, WDR77, CLASP1, KHSRP, RNPS1, TM4SF19, PSIP1, CLSTN3, NEK1, HSCB, UBE2H, ZNF490, ATR, RACK1, MTRR, CERK, ZNF90, LHX4, CFAP410, LRPPRC, SIX5, NARS2, HINT3, OR1A2, KRABD1, H2AZ1, TFEC, NAA15, PICK1, SLC2A2, ASH2L, CFAP68, S100PBP, SMG7, CENPN, BRCA1, SF3B3, POLA2, ATAD3B, VNN2, CTNNBL1, GABRA6, GTPBP4, MAT2A, BAHD1, SOWAHA, SLC4A7, DYRK1B, RBM5, TBCE, AHCYL2, CACUL1, MTPAP, PPP2R1A, MIER3, CHCHD3, MAP3K4, CLEC2L, OSBPL11, ZNF462, TMOD4, TBL3, TIPIN, ZBTB7A, TUFM, PI3, CAND1, YTHDC1, ANLN, STEEP1, MASTL, SHOC2, PIGX, SCYL2, HBA1, CFAP263, MMP26, PKMYT1, TICRR, PABPN1, LARP7, ZC3H15, MRPL24, ZNG1F, USP19, OGFR, ZNF800, PNPLA8, ADSS2, PSAT1, HCLS1, RIF1, SRSF11, ZNF598, NUBP2, WDR5, TOX4, MRPL18, CCDC6, DCP2, DHPS, UBXN10, NARS1, MFNG, TCEA3, DIS3L2, ADAR, TTK, PNPT1, CACNG3, ISX, COLEC12, SLC22A14, ITPA, TTC14, JUNB, DNAJC2, UBR5, UBTF, POLR1B, NOL10, PLEC, XPO4, IDH3A, BMS1, UQCRC2, HBEGF, H2BC18, TIAL1, EIF2AK4, SIAH2, SGO1, DDX5, SUPT16H, TXNL4A, ITGB1, UBE2M, DHFR, RIPPLY1, SCRT1, DNAJA3, CPSF1, EIF3F, ORC1, HARS1, TIGD5, BDP1, SAE1, UQCRC1, FCF1, PLPP7, ATP1A3, MRPL2, IRAK2, CDK13, CDK8, ZC3H14, FAM117B, ZC3H18, KCNG4, SPATA31E1, SLC7A3, PSMA5, SNW1, DHX15, HNRNPC, HSD17B10, NDUFS1, SLTM, CLDN25, ZFR, SFTA2, UTRN, LIMCH1, NDUFS5, MMP2, TSPAN7, AURKB, SLC45A4, TNFRSF19, TIMM50, KPNA4, SLC39A10, CENPC, ACAD9, SRA1, ASNS, SRSF10, ZNG1A, RNF207, CCL26, HAPSTR1, RNF20, NEDD8, RPL10, RFC4, METTL17, SIAH3, PHACTR4, MBD2, CAMSAP2, DDX3X, UBA2, API5, WDR13, DHX36, DNMT1, UBE2Q1, RANBP2, THBS2, LRRC41, WDR44, TYMS, RAB14, CCNC, ITPR2, ATP5PO, NDUFB6, CDV3, SYTL3, PSMC4, EAPP, MRPS5, BCL2L14, FHIP2A, SLC25A3, CENPB, TRAPPC12, TOMM40, TP73, NSD2, HUWE1, SGMS1, MED13, FGFR3, TLK2, ZNF479, CFAP20, BEND2, MC3R, S100A16, CENPE, SLC18B1, MRPS10, SMC6, EGFL6, SLC9C2, PABPN1L, CHRD, CROCC, SH3GLB2, ADD1, GTF3A, RGPD3, ATRX, YWHAE, THAP12, YEATS4, TMEM158, CNGA4, EXOSC10, RPL29, TOMM22, ABHD17A, BAD, GABRA5, PCNX4, BCLAF1, SDE2, LARP1, SLFN13, COX11, PPP1CB, NMT1, PNN, NUFIP2, H2BC21, PTBP1, MCM6, HMX2, SOX5, KAT5, RNF214, NOX5, METAP1, MED24, KCNH1, RPL7, RTP5, ODC1, RBX1, MCRS1, MRPL11, NUP62, UBE2G1, OR5I1, TRIM35, LSM5, DDX46, NSL1, CFDP1, PMPCB, ZNF830, VAPA, EIF2S2, CPLX1, N4BP2, CCDC93, WDR82, MRPL35, AHCYL1, GPR108, SETD2, NPAP1, UTP14A, SUGP1, TDRP, SRSF2, PPP1R18, LDHD, NBN, EWSR1, NUP188, CSTF1, CHD1, KHDC4, RASA1, POLI, PPP6C, OBSL1, CCDC24, RB1CC1, RBBP8, ANAPC5, RRP15, CHTF18, PRMT1, KMT2A, ATP5F1A, PRB4, ATP5F1C, CAPN10, ZNF426, EIF1AX, HMGB1, UPP2, CDC23, MRPL12, PUM1, INSL4, GALNT8, FCRL5, MED25, BHLHE41, ASCC3, ALK, CATSPER2, CNOT2, MIMS2, OR8B8, EEF1A1, CYLD, VAMP8, MRPL23, TXNRD1, SMCO4, SFSWAP, FAM174B, CNOT3, ANAPC4, MRPL4, ARL14EP, MCM7, CIB2, SNRPA1, CRIP1, NCBP2, RNF2, NOP14, CBX3, PRKACG, GOLM1, WDR4, CIT, TRPV4, UTS2B, DIO1, KIF14, VARS2, CHEK1, RPS29, RNF8, NICOL1, TRMT10B, MPHOSPH8, SREK1, DPY30, CSNK1A1, XRN1, SART1, IWS1, ZFP3, TCERG1, OGDH, CBR4, ARHGAP28, TBL2, MYCBP2, NLRP6, DDX6, PIM2, RPL23, TSPAN2, PRPF39, CEP85L, UTP20, SRCAP, CDC7, COMMD2, CHD8, KHDC1, TFAM, POLRMT, TOMM20, RBBP5, ZNF397, MRPL47, ATG2A, TXN, HSPA4, ADSL, FIP1L1, CCL24, RBBP4, ZCWPW1, MED8, PDPK1, XYLT2, PHF2, CFAP97, ZNF778, DSN1, TFIP11, SLC29A1, DIS3L, PIGR, CCAR1, ZXDC, IGFBP6

Column: elife-46793-supp1.xlsx-Fig_3B_GW_PDS_genes-Gene
Genes (544): ATAD3A, RBIS, ARNT, MED25, DDX3X, MPHOSPH6, ISLR2, ARF4, CBFB, OGDH, RBM10, RPS13, DMXL1, ZNF84, LYSMD3, ZNF879, TMEM273, SERBP1, MTCH2, DCTN6, PSME3, TLCD3B, RGPD4, SRF, DHX30, OR9G9, MRPL3, ARHGDIG, SIN3A, TEX22, AHCY, PTGFRN, NAA15, SNW1, RRN3, MID1, QDPR, ABCB1, ADAMTS15, CHD4, TDRP, NEK1, CKS1B, CMTR1, IDH3A, HSPE1-MOB4, TMED2, NDUFB5, SNRPD2, WDR12, CDV3, ZMIZ1, NSF, EIF3H, IRAK2, CCAR1, ASH2L, CDK12, TAF4, CNEP1R1, PTGES3, CIP2A, MAPK1, RTTN, RPL7L1, ACO2, OPA1, RMND5A, SLC29A1, LSM7, PSMC4, PALB2, CSNK1A1, SMG1, ELOC, NLRP6, HDAC3, SGK3, RAF1, NOL10, ADH6, TIMM50, RBBP4, UPK3BL1, SSB, ADSS2, COPS3, MIDEAS, TTC14, CENPC, BTF3, BICRAL, CCDC24, ATP5PO, TLK2, SUPV3L1, GABPB1, VBP1, WDR48, WNK1, OR11G2, CIMAP3, GPR45, MCPH1, HAUS7, PRDM14, DKC1, ANAPC11, CCDC22, RAPGEF1, OR6Y1, DTL, CTPS1, HSF1, MPHOSPH10, SPATA31E1, ARPC2, CC2D2B, FZD10, HSCB, CENPE, NUDT11, EMC2, KHDC1, PFDN1, PRKDC, MAPK3, EIF5A, MCM6, ETS1, WDR59, SDHA, EMG1, RIF1, CRTAC1, CPSF2, RBM28, PABPN1, ABHD17A, GOLGA3, PRRC2A, SPPL2A, MRPS15, UBE2D3, TAF12, UTP14A, BATF, SNRNP40, NUP133, HAVCR1, LDHD, ZNF687, RBBP8, NSL1, WFDC10A, SETD2, USP37, OR10AG1, PRXL2A, TLN1, TAF2, MYC, PKD2L1, PHF8, RACK1, NCAPG2, NFRKB, SNU13, NCAPH2, ACTR3, CLTC, MED14, NUP153, IFNG, ANKRD11, MCM7, KDM5D, SP110, NDUFV1, ZRSR2, DNA2, ZNF778, OR6T1, YARS2, RBBP5, EMC9, MOB4, VARS2, UPF2, ICAM3, DDX10, TICRR, DPY19L2, MTA2, NOP14, SCGB2B2, ZNF865, UBA5, EHMT2, CMPK1, HJURP, OR1A2, PSIP1, MTG2, NONO, DHFR, DRAP1, SYNCRIP, PDPR, CFDP1, CHD2, API5, TEFM, SOWAHA, RANBP1, SETD5, ASCL3, TFDP1, GCN1, EXOSC10, MFAP1, KMT2A, CDC7, POLD2, UQCC6, KRT76, ELAVL1, CXXC1, MAD2L1BP, PRMT1, ZNF497, NHP2, NDUFS7, URB1, NDUFA9, KATNBL1, NKX2-1, VCP, BAP1, NUP214, DDX42, SOX5, RGPD3, XAB2, RAD17, TUFM, BARD1, METTL26, SUPT20H, KDM4C, HIRA, NSD2, TARDBP, RBM4, NOP9, SDCBP, SLC25A34, HOXD4, TOPBP1, SNRPC, ASCC3, CNOT3, SGO1, ZMYND8, SMARCA4, ZNF679, NCOA6, MARCHF3, TMA7, RNF20, MRPL58, BRCA1, MBD6, LETM1, ERH, KIF14, RAD9A, PIM3, ANAPC5, PAX7, DHX15, TOMM40, WDR5, SCFD1, CHEK1, SRSF6, DBF4, MARCHF6, KDM4B, OR1N1, RPL14, RGPD5, CCDC6, SMARCC2, ARL14EP, LRPPRC, PPM1D, RECQL4, IRS1, MBD2, YY1, RPL24, BMS1, DDX5, DNAJC11, CCNT1, IGF1R, ZNF736, WDR82, CD4, ANAPC4, SMG7, TOP1, ATOSA, LAMTOR5, POLM, YTHDC1, NLRC4, DHPS, ST8SIA6, ABCB7, RMP64, UQCRQ, PRKCD, RPA3, SLC11A2, TMEM258, TEAD1, TUBGCP2, HNRNPA2B1, ATP6V0C, CDK6, USP1, ASB12, RPTOR, RGPD6, MRPL11, RAE1, THOC3, SMARCE1, ATR, NUP188, ACIN1, CT45A2, RHEBL1, ZMYND11, CDK9, HNRNPL, ZSCAN25, CLEC2L, HNRNPM, NDN, RPS11, TYMS, TMEM33, IWS1, CBX3, NRBP1, MATR3, C21orf58, MRPL30, SRRM1, UBE2H, ABHD12B, RPSA, SRSF11, PITX1, LSM12, ACOT4, YARS1, BRD1, NCAPG, PSKH1, MMD, FIP1L1, MYBBP1A, HCFC1, DEK, ELP6, BRCA2, ZNF367, QKI, COL8A2, SUPT16H, CREBBP, TRIM28, WWTR1, SPEN, ZNF154, SMARCA5, PFAS, CRLS1, PSMA5, AURKB, ATP5F1C, UBE4B, DOT1L, AP1G1, RAX2, UBAP2L, NOC4L, MIMS2, MUC4, RPL36, DCUN1D4, SUZ12, POLQ, GARNL3, C8orf44-SGK3, COG3, HARS1, MRPS9, NFYC, POLR1A, UQCRC1, ZMAT2, RPL31, CDC37, ASXL2, NELFB, TANGO6, CSTF1, TMEM200A, PPP1R8, ATP5F1A, TUBGCP4, TMEM254, COX18, ZYG11A, IL38, NUFIP2, OXLD1, CCND1, PRMT8, CNOT9, IL11, EIF5AL1, RRP12, KIF23, SLTM, ANAPC15, NDC1, RANBP3, SRCAP, NUBP2, CHRND, SAFB2, TNPO1, MUC13, SRP54, XRN2, BUB3, KIF18A, FBXW11, RNF34, TAF3, RPL37A, MRPL38, ELF2, GART, CLASP1, FUS, MRPS10, CT45A6, NCAPH, CARM1, PAICS, OR9G1, ZBED8, FBXO42, ERICH6, PRP4K, XRN1, DHX9, MAK16, RPL9, TBL3, PCNA, RPLP1, RBBP7, PDPK1, APOA1, SETD1B, TBPL1, PTPN1, CEBPG, ZFR, POLR2J, NEDD4L, PIAS1, DPY30, COX4I1, CREB3L3, ERG28, PNPT1, GAR1, ISCU, KRR1, PPRC1, ACLY, COX11, OSGIN2, ELP4, SMAD4, CKM, FAU, INO80, BOD1L1, OR52E8, KHSRP, CDC26, HLA-DMA, ADSL, DYNLRB1, ADIRF, EHMT1, DMAC1, GLUD2, SMARCB1, HUWE1, DNMT1, SREBF1, PTP4A1, PDZD2, USP39, PICK1, SCAP, RPAP2, HSD17B10, OR4X2, OR2C3, SNRPD3, SNRNP70, DEFB132, ZFP36L2, ZNF90, OR10A5, FILIP1L, ATP5PD, SSBP1, TRA2B, ITGA9, QRSL1, PXDNL

Column: elife-46793-supp1.xlsx-Fig_3C_GW_PDS_genes-_DMSO-GENE_SYMBOL
Genes (298): LETM1, MUC4, RPA3, ZNF679, POLR2J, TBPL1, VCP, NCAPG, USP39, ATAD3A, CIMAP3, KATNBL1, TMED2, BRCA2, ZNF879, OXLD1, POLR1A, KHDC1, YARS1, CT45A6, FIP1L1, RNF20, KIF14, CIP2A, SNRPC, RBIS, EIF3H, THOC3, RPSA, NHP2, ABCB7, RGPD6, SGK3, GLUD2, MCPH1, ARHGDIG, NDC1, PKD2L1, COX11, IRS1, UBAP2L, USP37, ELP4, TLN1, QRSL1, UBA5, KDM5D, RMP64, RHEBL1, ASB12, MBD2, SPPL2A, RPLP1, TMEM273, SSB, SLC25A34, ZNF778, CBFB, PPP1R8, PDZD2, ERG28, URB1, RAF1, POLD2, NFYC, SRRM1, CDC7, ISCU, MYBBP1A, CSNK1A1, CCNT1, MPHOSPH6, IL11, SMAD4, SMARCE1, EHMT2, NFRKB, NCAPH, NDN, HOXD4, PTGES3, AP1G1, ASCL3, BOD1L1, PITX1, XRN1, ZMIZ1, TLCD3B, CDK12, DDX42, TRA2B, FZD10, COX18, METTL26, RPL37A, RAE1, PRDM14, NKX2-1, PICK1, PDPR, CT45A2, FILIP1L, MRPS9, NEDD4L, MFAP1, PPM1D, ZYG11A, PABPN1, PTPN1, YARS2, ANAPC15, PXDNL, PAICS, SIN3A, ADAMTS15, PALB2, MRPS15, ATP6V0C, GOLGA3, MOB4, TOMM40, CKM, ADIRF, HARS1, XAB2, SNRPD2, DBF4, SPATA31E1, HCFC1, CFDP1, CNEP1R1, ASXL2, CCDC6, VBP1, SRCAP, HJURP, CKS1B, ATOSA, CD4, PRRC2A, ZNF865, MBD6, RECQL4, CDK9, ARNT, OR1N1, DNA2, ST8SIA6, IRAK2, SOX5, DYNLRB1, SMG1, KRT76, GAR1, RMND5A, TNPO1, NUBP2, CRTAC1, ATP5PO, OR10A5, ICAM3, ITGA9, NCAPH2, ISLR2, SPEN, RPAP2, POLQ, PAX7, COL8A2, PSKH1, LYSMD3, APOA1, BMS1, PPRC1, MIDEAS, CREB3L3, RPL9, TMEM258, TMEM254, NSF, ANKRD11, PRMT8, MYC, TANGO6, USP1, RPS13, DRAP1, DEK, CCND1, GPR45, MRPL38, RAX2, ZNF84, BUB3, OR52E8, BRCA1, PRKCD, PIAS1, TMEM200A, MTA2, HNRNPM, RACK1, FBXW11, RNF34, IFNG, CCDC22, SLC11A2, OGDH, EIF5AL1, RGPD5, BAP1, ZRSR2, WDR82, ABHD12B, EMG1, TAF2, UBE2H, QDPR, CRLS1, SUPT20H, C21orf58, LAMTOR5, RRN3, RPL36, SCFD1, OR1A2, NDUFS7, HAVCR1, ZSCAN25, ZMAT2, ADSS2, OR2C3, ANAPC11, OR6T1, GARNL3, ARF4, ANAPC4, ZFP36L2, ELF2, PDPK1, DDX10, RPS11, TUFM, TIMM50, IDH3A, CSTF1, ABCB1, KDM4B, NDUFB5, ETS1, MRPS10, ZNF687, RPL24, PTP4A1, AHCY, LSM7, WDR59, CCAR1, SMARCA4, CDC37, ZNF736, KIF23, RAD17, TOP1, MUC13, ZMYND8, ZMYND11, FBXO42, XRN2, BATF, RANBP3, SMARCC2, RAD9A, DMXL1, COX4I1, ZFR, SMARCB1, COG3, ACO2, HAUS7, FUS, CHEK1, PCNA, ZNF154, SCGB2B2, RTTN, PRXL2A, AURKB, MRPL3, DPY19L2, NSD2, MRPL30, ADH6, DKC1, MRPL11, PSMC4, CLTC, HSF1

Column: elife-46793-supp1.xlsx-Fig_3C_GW_PhenDC3_-DMSO-GENE_SYMBOL
Genes (547): ZNF490, EEF1A1, TRPV4, ACVR2B, TSPAN7, RANBP2, DSN1, SFSWAP, USP5, VAPA, PLCG1, DHX36, RUNX1, VAMP8, ITPA, SIAH2, NMT1, SGMS1, POP5, ITGB1, ATP1A3, FHIP2A, RPL39, ANKRD27, UBE2Q1, TOMM20, MPV17L, MRPL23, PSAT1, RTP5, RFC4, RNF207, CROCC, ACAD9, NDUFS1, RACK1, ZNG1F, DCP2, OSGEP, EFCAB7, POLRMT, VNN2, MRPL35, SRSF10, TRIM29, CDK12, LRRC41, ZMYND8, NOX5, SLC2A2, SHOC2, CORO1C, ZNF830, RBM5, UBE2M, EXOSC2, YARS2, DYRK1A, CHD8, TCEA3, ARGLU1, ZBTB7A, ARHGAP28, CACTIN, AHCYL2, CHRD, HMGB1, ZNF212, NCAPG, MPHOSPH8, RNF214, KCNH1, SLC4A7, MZT2A, SLC25A3, MED8, ZNF800, RNPS1, CCNC, XRCC4, PTBP1, ZNG1A, COLEC12, SRCAP, MRPL54, KRABD1, SPACA7, SAMD1, PROKR1, ROCK2, TTF1, TXN, UQCR10, MFNG, TRMT10B, CASP8AP2, TXNRD1, TXNL4A, AIM2, UBE2G1, SOX5, SUGP1, CDK8, TIMM50, DIDO1, LETM1, HSPA4, NSD2, SRSF2, CRIP1, HARS1, KIAA2013, JARID2, FGFR3, CEP41, SLC7A3, HTR6, GMPR, BEND2, NARS2, OSBPL11, MED23, MCRS1, RYBP, USP42, KHDC4, SF3B3, ATG2A, RPSA, CFAP263, CENPB, EWSR1, OR6V1, CDC7, NUP58, GRSF1, CDC42SE1, NF2, KIF14, HINT3, ANAPC4, ZNF208, NCAPH, SMAD4, IMP4, KATNBL1, RAB14, PPP1CB, ZMPSTE24, MRPL11, WFDC11, WEE1, GABRA6, ARNT, ZC3H4, USP15, PSMC4, NUBP2, ORC1, OR2C3, FBXO42, USP39, BHLHE41, TNFRSF19, DDX6, SYT15, PKMYT1, ATRX, AURKB, SLC11A2, XPO4, PLPP7, SON, CHAF1B, MIER3, DDX42, JPH3, HAPSTR1, ZNF598, TBCE, ARHGAP4, ADAR, LRRFIP1, GPR108, XYLT2, MC3R, TIAL1, RPL29, RIN1, BCLAF1, ZNF133, CDC6, FASTKD2, MASTL, CHEK1, EIF3D, CYC1, USP9X, TFAM, H2AZ1, TRAPPC12, RACGAP1, RPL9, PDPK1, NDUFS5, ZBBX, DKC1, SUPT20H, POLA2, LMTK1, STARD3, SCYL2, ATAD3B, SSB, ASNS, RRP15, PPP1R18, VCP, RPA3, EIF2AK4, PICK1, SOCS5, PABPN1, CEP85L, UBA2, LAMB1, HSP90AB1, IRAK2, PDZD8, FCF1, CACUL1, KEAP1, OBSL1, CARS1, CLDN25, CCDC6, TP73, METTL17, ICAM3, PMPCB, CAND1, SLC22A14, PRMT8, MMP26, ANLN, MRPL3, FBXL14, CACNG3, ZNF350, MFAP1, HERC2, GATB, CNBP, PHACTR4, PCNA, HBA1, MRPL38, RFC2, ZNF860, CSNK1A1, NBN, TBPL1, PIK3C2A, FAM117B, CCNT1, ZNF778, UTRN, NDUFA5, CCL26, RNF20, PNPLA8, MTBP, SREK1, WTAP, JUND, SLC25A52, EFCAB6, PNISR, ZC3H14, EAPP, TRAPPC8, SRRM1, TRIM35, ZFR, BOP1, OR1A2, TIMM23, EIF3H, YME1L1, CSN2, WDR77, MYL12B, SLC18B1, WDR90, ZNF479, RMND5A, SMC1A, SUGT1, UQCRC2, CUL3, YWHAE, SLU7, NARS1, OGFR, CSTF1, HSF1, H4C5, RNF2, NUBPL, PTK7, MRPS10, EIF2S2, USP37, ISX, SH3GLB2, SNPH, MRPL24, KCNG4, PNN, TBL2, CKM, ACTR6, LSM5, UBTF, RB1CC1, SAE1, AIFM1, PHF2, EAF2, ATP5PB, EIF4E, XRN1, GAR1, IRF2, LCE3A, PRKACG, DEK, COX4I1, HTATSF1, SYTL3, MRPL47, FAM174B, NICOL1, CIP2A, LATS1, THAP12, SFTPA2, NEDD8, ZIC5, LATS2, UBR5, UTS2B, CCNE1, METAP1, TUBGCP3, HCLS1, POLG, MCM10, GALNT8, NINJ2, MCOLN1, BMS1, NCBP2, DACH1, BCL2L14, UBAP2L, ZNF93, EIF1AX, UBA3, TNPO1, ZRANB2, MRPL12, TMOD4, RAPGEF3, RPLP1, OR5L2, WDR4, YEATS4, UBE2H, ZC3H18, AHSA1, OR5I1, LIMCH1, CREB3L1, ELOB, WDR82, RPL7, CDC37, CYLD, GOLM1, RPL23, CTSV, ATP5PO, RNASEH1, MRPL2, MMP2, TOX4, SDE2, RPS29, HNRNPC, RBX1, MRPS15, PDE3B, MAP3K4, NDUFB6, BRCA2, USP19, THBS2, CENPN, SSU72, PPP6C, TOMM40, TIGD5, ALK, CASTOR1, TTK, FBRS, ADSS2, ODC1, AHCYL1, PLAAT4, ZNF865, KHDC1, ADH6, DNAJC2, COX11, CHTF18, CNGA4, MED24, STIP1, CHCHD3, GRIA1, OR2AE1, ATAD3A, FIP1L1, MRPS5, HBEGF, TFIP11, CHMP2A, SLC39A10, MED13, PLEC, MYCBP2, AFAP1L1, KPNA4, BRCA1, LPGAT1, ZNF496, ZNF397, ABCB1, NPEPL1, CCAR1, SIX5, CFAP20, PCNX4, CLSTN3, LRCH4, RTEL1, CFAP410, HSPA14, SOD2, CAMSAP2, ZNG1B, LUC7L3, LARP1, SCRT1, SIAH3, NCKAP1, CATSPER2, CDK13, MDC1, ULK1, MCM2, ZNF426, ELMO3, STEEP1, TUFM, CAPN10, DNAJA3, TOP1, NDUFB5, MBD2, SNRPB2, ITPR2, EI24, IDH3A, MRPS9, H2BC18, OGDH, CCDC93, ZEB2, BAHD1, RTRAF, SPATA2, METTL14, SMCO4, ARIH1, TMEM158, MRPL18, POLI, TIPIN, CFDP1, QDPR, ELAC2, CERK, ABCG8, SLC6A1, RIPPLY1, MRPL30, GTF3A, RNF141, ZNF462, TFEC, LHX4, ZNF736, MRPL37, MTPAP, PIGX, GABRA5, GOT2, RIOX1, PRPF39, PRB4, UTP20, USP7, JUNB, MAPK7, TCERG1, SLC15A5, HNRNPU, JAKMIP2, H2BC15, HBA2, FCRL5, TOMM22, PUM1, SPATA31E1, FOXL2, ZFP3, KAT5, PRKD1, TIMELESS, DHX38, CUL1, SNRPA1, PDE10A, IGFBP6

Column: elife-46793-supp1.xlsx-Fig_6B_A375_Focused_PDS-Gene
Genes (238): MYCBP2, MCM10, RAD51, UTP20, CDK12, MFAP1, ASXL2, DHX9, MBD6, PSMC4, HNRNPU, RANBP2, USP37, ZNG1B, POLD2, MTBP, VBP1, EWSR1, ANLN, PPRC1, MRPS9, OGDH, WDR59, FCF1, PRPF39, TARDBP, CBFB, CIP2A, SMARCB1, TIMELESS, SRSF1, IMP4, METAP1, TERT, CT45A2, ABCB7, NFYC, CNBP, RHEBL1, NFRKB, DDX5, SCGB2B2, CT45A6, NSD2, ATP6V0D1, DHX38, POLQ, FAM174B, SKP2, MYC, UBE2H, ZFR, TUFM, WDR36, USP1, GRSF1, PMPCB, RACK1, ADAR, RTTN, SLC25A3, CARS1, ELF2, DDX10, NEDD4L, DDX6, CCNT1, TERF1, PCNA, SPACA7, RPL39, ATRX, OR6X1, CFAP410, ELOB, PDPK1, MAP2K1, IDH3A, CCAR1, RMND5A, BRCA1, RMP64, TCERG1, AARSD1, PTPN1, TLN1, CHD4, BAP1, RAD17, TIMM50, CHAF1B, WTAP, PRKCD, NPM1, TAF2, ANKRD11, MRPL3, MRPL37, FAM117B, ACO2, SUGT1, SIN3A, UQCRC2, HSF1, RYBP, CDC7, EIF3H, SLU7, NSF, NDUFS7, TOP1, LSM7, ZC3H18, MRPS15, DDX3X, CRLS1, ITGA9, SREK1, RFC2, MRPS5, CSNK1A1, BHLHE41, SNRPD2, RPA1, HNRNPM, RPL29, DDX42, MTPAP, PNN, ZRSR2, ADSS2, HARS1, WDR7, BRCA2, EXOC5, CUL1, SAE1, RNPS1, NUBP2, CYC1, THOC3, HCFC1, NHP2, TXN, HNRNPA2B1, MPHOSPH6, CCDC93, UBA2, SFSWAP, ZMAT2, RPS11, CHEK1, MRPL35, PAX7, EAPP, PPP1R8, SNRPC, HTR6, SRSF2, CCND1, DEK, ERG28, XRN1, YARS2, UBA5, WEE1, EEF1A1, TNPO1, RBIS, ABCB1, CCDC6, ASNS, HOXD4, CLTC, LMTK1, SLC8B1, NARS2, NCAPG, OR5L2, TAF4, RGPD5, API5, MRPL47, LUC7L3, NUBPL, ZNG1F, TIMM23, STIP1, PTGES3, HTATSF1, PALB2, NDUFB6, OSTC, POLR1A, PPM1D, FASTKD2, DIDO1, RRN3, SMARCA4, RNF20, DKC1, SMARCE1, SSB, ELP4, PAICS, TFIP11, TBPL1, XRCC5, ARHGAP28, FBXO42, HAUS3, PIAS1, TRA2B, BUB3, TUBGCP3, UTS2B, OR5AK2, SETD5, DNA2, THAP12, MRPL30, MDM2, GAR1, MRPL18, ATP5PO, SSU72, MRPS10, FUS, AHCY, MTA2, CDK9, PDZD2, SLC39A10, LAMTOR5, RGPD6, SRRM1, SPEN, AHCYL1

Column: elife-46793-supp1.xlsx-Fig_6B_A375_Focused_PhenDC3-Gene
Genes (247): PCNA, SUGT1, SOX5, BAHD1, ZNG1B, ZC3H4, ALK, DDX5, ANLN, RAE1, ZNF93, ABCB1, TM4SF19, CAND1, POLR1A, DDX42, ATP5PO, PAICS, DHX36, CFAP410, EMG1, STIP1, TRA2B, SLC40A1, NARS1, MRPS15, PIK3C2A, UBA2, CSNK1A1, NARS2, SF3B3, SLC25A3, RMP64, TOP1, XRN1, DIDO1, SLC39A10, TFIP11, SMC2, WDR82, NDUFB6, PTBP1, EIF3H, HTATSF1, TSPAN7, NMT1, CDK12, NEDD8, RNF20, UBE2Q1, TIAL1, EWSR1, DDX3X, PDZD8, HSPA14, NPM1, AHSA1, MBD6, RPL29, RBX1, MRPL30, CRLS1, PALB2, UBTF, RBIS, USP9X, UTS2B, HNRNPA1, ELAC2, RNPS1, UBA5, RPS13, TARDBP, SPACA7, SIN3A, UTP20, NCAPH, TXNRD1, MRPS9, RTTN, HNRNPC, MRPL18, THAP12, SAE1, SSB, MRPS10, DHX38, YEATS4, RTEL1, THOC3, XRCC4, POLD2, MRPL3, MFAP1, API5, TXN, MRPL47, PRPF39, UQCRC2, OGFR, CAMSAP2, SUGP1, NUBPL, WEE1, ABCB7, HSF1, CUL1, UBAP2L, MRPL11, EAPP, PMPCB, NDUFB5, SOD2, RFC2, METTL14, TOX4, SSU72, BCL2L14, RTRAF, SUPT20H, NSD2, ADAR, EEF1A1, HAUS3, AHCYL1, WDR36, ZRSR2, DNAJA3, GRSF1, ASNS, SLU7, MDM2, TUFM, GAR1, EIF2AK4, MTBP, MPHOSPH6, USP37, RAD17, DHX9, MRPL35, CCDC6, RGPD6, CCNE1, RB1CC1, ELOB, MRPL37, DDX6, KEAP1, PSMC4, ARIH1, PNISR, ADSS2, COX4I1, SRRM1, USP1, TCERG1, FAM174B, PPP1R8, TNPO1, RYBP, CHD4, BRCA2, CNBP, TIMM23, MRPL23, SREK1, WTAP, MASTL, RPA1, TIPIN, DSN1, AHCYL2, POLRMT, CYC1, RPLP1, MRPS5, ZNF397, CFDP1, SRSF10, ERG28, GOT2, OR5L2, YARS2, JUNB, ZMPSTE24, BRCA1, UBA3, NCAPG, RACK1, HSPA4, CHEK1, SFSWAP, DYRK1A, MYC, CCAR1, ATRX, HSP90AB1, TBCE, FAM117B, CASP8AP2, CCDC93, ATP5PB, USP39, GABRA6, PDPK1, FASTKD2, HAPSTR1, ZEB2, TUBGCP3, CHMP2A, NCBP2, TMOD4, SNRPD2, METAP1, RNASEH1, TFAM, CCNT1, POLG, FUS, OR5AK2, ZRANB2, HNRNPM, RGPD5, MED24, CDK13, ZNF177, RFC4, NDUFA5, EXOSC2, PNN, MRPL2, TBPL1, CUL3, CCNC, HNRNPU, ITGA9, AIFM1, ARNT, MTPAP, TIMM50, H2AZ1, LUC7L3, IMP4, PTGES3, FCF1, CIP2A
